Paper: PMC12547805
Source: Rummagene, which extracts columns of genes from supplementary tables. Genes are given as human symbols even where the study used another organism, and not in the table's order.

Column: ao5c08252.nxml-1-Ta_Nb_ratio
Genes (12): CD6, C3, C6, C2, C4A, CD4, SLC25A5, ANKRD11, CD27, CD1A, CD2, C5
